Paper: PMC6877773
Source: Rummagene, which extracts columns of genes from supplementary tables. Genes are given as human symbols even where the study used another organism, and not in the table's order.

Column: SCT3-8-1249.nxml--Target
Caption: dehydrated, paraffin‐embedded, and H&E stained as previously 30. Images were acquired with a Leica DM**1**  List of antibodies used for immunohistochemistry and flow cytometryE‐cadherinPTF1ASOX9PDX1FGFR2PCNAGlucagonAmylaseCPA1PTF1aMouse IgG1
Genes (6): PCNA, PDX1, SOX9, FGFR2, CPA1, PTF1A
